Source: Rummagene, which extracts columns of genes from supplementary tables. Genes are given as human symbols even where the study used another organism, and not in the table's order.

Genes (5): FTH1 GAPDH HMOX1 NQO1 XBP1
Column: ol-18-04-4194.nxml--Gene_target
Caption: Short hairpin RNA (shRNA) sequences, as shown in **Table I**  Sequences of primers and shRNAsXBP1FTH1NQO1HMOX1GAPDHshXBP1-2shXBP1-3

Paper: PMC6757316
